Paper: PMC5501640
Source: Rummagene, which extracts columns of genes from supplementary tables. Genes are given as human symbols even where the study used another organism, and not in the table's order.

Column: ott-10-3249.nxml--Gene
Caption: mutations have been confirmed to contribute to CRC development, including KRAS, MYB, and BRAF (**Table 1**)  Mutations that are correlated in colorectal carcinogenesisKRASPIK3CACDK8EGFRBRAFCMYCCCNE1NRASCTNNB1ERBB2 (HER2)MYB
Genes (9): EGFR, PIK3CA, KRAS, BRAF, CTNNB1, CCNE1, NRAS, MYB, CDK8
